Gene lists read by software from the paper's tables and supplementary files (Rummagene). Names were converted to human gene symbols, whatever the organism studied; row order is not kept.

Genes (1710): HSPA8, SAMD11, CD34, HDAC1, ADD2, RELB, DIP2C, MFAP4, MAFA, MTRES1, ELMO1, LRBA, PAN2, TCHH, IGBP1C, RAB5C, RAD21L1, STIL, DNAAF2, ANKLE2, POU3F2, ZNF23, DTNB, ETV5, PHF8, NAE1, GOLGA8R, SGK3, RPS6KA2, BRF2, SUMO2, SP3, TIA1, AJUBA, NEK5, KLK3, CEMIP2, GLG1, NLRP7, MITF, TLCD1, SLC6A12, SLC2A1, SUCNR1, POM121L2, PRPF40B, PRRG4, OSBPL3, TLE1, RAF1, PICK1, MYO15B, HINFP, PARP10, PABPC4, NAA60, PSMA3, AAK1, SECTM1, PRPF3, NELFCD, TPX2, RGPD5, NTNG2, ADAMTS6, PDE6G, CENPM, HMGN4, ZRSR2, RAB6A, NR3C2, ZNF713, DAZAP1, POLE4, KCNA7, PIGU, ALDH9A1, ADAM9, TSTD2, BAD, ARMC7, SMCO4, ZBTB20, GPHN, SYCE1L, BTG3, IGFBP5, EPCIP, KDR, SKIC8, ADRA1A, ZNF814, FAM181B, STK32B, LRRN2, EDC3, CDK19, PTPN18, SLC39A4, SLC2A8, GK5, GRM3, LRMDA, LEMD3, ZNF784, GATD3, TIPE1, ANKS6, VSTM2L, RBM5, MTRR, KTI12, LEMD1, MAK, STK32C, ARHGEF35, COPRS, FAM234A, IPPK, SGPL1, SUOX, PTMA, SMC5, CCDC43, PDGFA, EVI2B, POLI, UBE2G1, VAT1, ZNF394, GIPC3, COPS5, SIRT3, ATP8B2, PTPN21, PLEKHS1, S100A2, PER1, SNU13, FBXO9, INPP5K, RTN4RL2, PEAK1, TASOR2, PDE4A, PCOLCE2, ESCO2, TTC23L, MRGBP, MICAL3, STYK1, SFRP1, HES4, CNTN6, NKAP, DCP2, DNAJC14, EXD1, FSCN1, UFSP2, CAMKV, GAS1, HS2ST1, R3HDM2, GTF2H1, NAPG, MOAP1, FAM177B, GPM6A, APPL1, TLE4, RNF220, DICER1, AEBP2, ZFYVE9, DLL4, VKORC1L1, RLF, EPHA7, CNN2, C11orf91, CATSPERB, NEK7, PBX1, GAR1, L2HGDH, ATAD2, RNF182, TC2N, ERBB4, KPNA5, RTTN, ESCO1, GGA1, SRP54, ENAH, GPX8, PAXX, LRIF1, RAC1, ZNF423, ROBO3, CDC42, IPO11, KHSRP, CD59, FBXO25, SPX, PNPLA3, CHST8, RGS10, PPFIA2, RSPO3, CFC1, KCNK13, NEK11, ZNF223, NSD3, ANAPC1, UBE2L6, EPG5, LHPP, COTL1, NAPB, B3GALNT2, DYNLT2B, MRPL22, AHCYL1, FGFR3, TBL1XR1, DPM3, NUP42, SIRT7, PRDM2, TSPAN15, SPATS2, ABHD14B, HTRA1, ZSCAN2, XPOT, FAM174B, GNA11, VPS54, NIPA1, PRPS2, DUSP22, ALG13, RNF168, ENTPD5, ZSCAN10, SPATA6L, INKA1, RAB3GAP1, TRIOBP, ZNF724, RBL2, CCDC127, KREMEN2, SMIM14, TUBA4A, RGS12, CASZ1, SPACA6, BRD4, UBC, RNF126, GPR37, NCOR2, SKIC3, TRIM71, ANKH, FBN1, MYL5, CFAP54, APCDD1, BTBD1, TMED4, RSRP1, RASGEF1A, CRK, ZIK1, PFKFB1, DIMT1, ZNF37A, DPF1, GGN, TP53BP2, CAMLG, RPS24, ZNF91, SAR1B, CDK12, MEIG1, HSPA6, P2RX4, COL12A1, LRRC10B, SLC8A2, PALS1, EOGT, MLXIPL, P4HB, TRPV6, SP110, RUFY1, TPD52, TGIF1, SLC4A8, PBLD, HIGD2B, SEMA3B, FBXW2, THADA, SULT2B1, NRG3, CCNYL1, NTNG1, RASSF6, PTPRJ, PTPDC1, ACOXL, ATF1, CDT1, RND3, SCAI, C11orf24, ASCC2, RIMBP3C, RAB26, ARNT, GCSAM, ALDH1A2, MAPK6, FICD, METTL8, VIPR1, ZNF865, ETNK2, KANK2, TMEM217, SVOP, PSPH, PACS1, DNAJC19, NPAT, MMD, SEPSECS, ID4, ARMH4, VPS72, ECHDC2, RNF44, WWC1, CDKL1, BMP7, TG, CCDC71, KCNQ1, HMG20B, TOP6BL, SPAST, CTC1, DCUN1D2, HRAS, GPBP1L1, ESR1, VCF1, NAV2, RNF128, FNDC1, SLC41A1, RAB3IL1, ABTB2, PTK2, FGD4, ILF2, GNB5, PDZK1, PSMA4, DIDO1, LGR5, SLIT2, PRRC2C, RPS7, SMN2, SLC12A2, FAM227A, GUCD1, MS4A12, PRR36, NPRL3, TRIM5, USP3, SYT17, C11orf96, GARS1, BATF3, KATNA1, FUT3, COL2A1, PHF13, ATP2B4, LANCL3, SMAP2, RFC2, DMAC2, NHS, USP10, BAG3, VAMP8, UBL5, FAM184B, PINK1, SMIM20, GUCY1A2, ZNF440, MRPL53, SLC39A14, RILPL1, DUSP16, ERRFI1, AK5, PGF, PCYT1A, IGFALS, NHSL1, TNNT2, SP8, MED13L, FAF2, PCGF6, CLTC, UBXN4, NFKBIZ, MAPK1, ATXN7L1, RPN1, KIAA1671, RIF1, ATF7IP, TLCD5, TXNDC16, LUC7L2, HGSNAT, DOCK5, BTN1A1, MTPAP, SYN1, CHD5, SPPL2A, MIIP, PCLAF, MAP3K1, CADM2, PPFIBP1, PITX3, GOT2, H2BC12, PCDH19, SMN1, FAR2, ZNF501, ST3GAL2, ZC4H2, INPP5B, WDR5, NCOA6, EFNA5, IRAK2, SLC44A4, RAB2B, RNF130, SLC9A2, NLGN1, ATG4C, ERCC3, GAS2L3, COL9A3, TIMMDC1, TSLIG3B, FOXP2, ANKRD13A, PLA2G6, NECAB3, SLC35F2, GFM1, PSME2, KEAP1, SLC45A1, CNIH1, ATP6V0A1, PDE5A, CRYM, GAPVD1, MIEF1, TMEM37, PDGFRA, FAM222A, PHAF1, OXCT1, TGFBRAP1, LETM1, YPEL5, HAPSTR1, SAXO5, NUP37, GTF2F2, RYK, KIAA1217, MRTFA, MGLL, FN1, ZC3H8, ZNF516, ZFP36L2, STC1, KCTD6, PDE4C, SETBP1, PCDHB15, TRMT2B, KAT6A, MTMR4, SLPI, NIN, FAM91A1, GNPTAB, SNX11, CMTM7, LGALS3, RPS19BP1, NEURL3, ABCD4, COMT, AUP1, PKIG, ZNF184, POFUT3, TESC, APP, PPIG, MYO6, EIF3M, FRMD4A, CACNG7, PATJ, LPAR3, NRBF2, WNT1, GULP1, ACBD7, RRN3, CRADD, ATP6V0B, CBX4, SMIM10L2A, DUSP15, NCBP2, ALKAL2, ATAD3B, MBNL1, SCAP, MORN4, BBLN, MYO10, DPH6, PCF11, FAM24B, ANKRD27, KCNIP3, ZNF518B, CBLN3, KRABD3, SLC1A5, GOLGA8M, GNG7, RGS20, ENOX1, MAD1L1, BLNK, CBX1, CNR1, FAM43A, TTYH1, WDFY4, THAP1, CALCB, FZD4, FGL1, PIH1D1, ZNF430, UBB, POLR3A, CMBL, RPL22L1, ST8SIA4, CHMP6, AXDND1, EMB, TPST2, CDKN2A, SPAG17, CHCHD10, ERCC6, ZNF114, FLNA, CD2AP, CRABP1, ZBTB4, CTSC, MATN1, NPAP1, SH3PXD2B, SIAH1, ADGRL2, SP9, ABCC1, GLRX2, MROH8, TXK, MAPRE1, RFC3, SLC35A1, FAM32A, CFAP144, TCF7L1, ZCCHC14, MRAS, PPP4R4, DOT1L, CCDC80, COQ10B, SLC11A2, DST, PDE4B, COQ8A, RIPOR3, PPP4R1, HSD11B1L, TXNRD1, RAI2, TMCO4, TSC22D3, DNAH6, PBXIP1, PRNP, CCNF, FAABTP, MPC1, RBM47, NXNL2, BAG2, WT1, ARID1B, USP45, TMCO6, PMP22, KIAA0930, TMED5, GALNT11, ERAP2, EIF3J, WDR44, DMPK, GLI3, ZNF586, KCNJ5, GSTK1, ITPKA, IL23R, ANKLE1, HOXA6, PLAAT3, PATL2, ZNF264, EIF3E, CCT4, PCDHA3, ADAMTS17, RGMB, CTDSPL2, GUCY2D, BRSK2, HEATR5B, ZNF589, WDR17, FLT3, SATB2, QTMAN, YWHAE, SLC38A2, LAMC3, ZNF502, GDF5, DEF8, TENT5A, ZNF579, RTBDN, FUZ, ASAP2, RMDN1, KCNK5, AKNA, ICAM5, THBD, TP53INP2, ZNF77, TBC1D2, DDX53, MPZL1, MTMR9, SIPA1L3, TICAM1, EGR2, CFAP73, RNF41, MAP3K21, HPS3, APLP1, PLPP5, UST, IREB2, BRAF, PWWP2A, LEF1, KLHL26, POU4F1, RNF187, PCDH7, EPHA5, AP1B1, CIB4, VSTM2A, HDAC9, NUDT13, PCBD2, CABLES1, HS3ST3A1, NKX2-1, KLF13, NPM3, FOXL2, CSGALNACT1, APC2, SIMC1, UBA2, NKAIN2, OAS1, ZNF789, HTR7, C1QL3, CYP4F12, SULF2, ACP6, PHF5A, DYNC2LI1, EIF6, MLNR, PFDN2, OXLD1, ABCC10, HM13, REEP1, PDPR, SCN8A, SLC9A8, DMRTA1, SPMAP2, SLC8B1, LAD1, BOC, RPL13A, NUPR1, GSX2, HES6, ROPN1B, PDK2, PHYHIPL, IFT54, ZNF460, CIMAP1B, ANKRD24, PLXNC1, BRWD1, SCUBE1, CD164L2, DHRS7B, PSPC1, ROR2, GET1, HLCS, MEMO1, PRPF8, TOLLIP, NOP10, FBXO46, MRPL3, SMURF1, KCNJ11, ABHD17A, GBP1, KLHDC2, HPR, HSPA4, BMAL2, UBAP1, CNTN4, NCBP3, CDHR1, NR3C1, MXI1, ARID3B, ATP5IF1, FOXQ1, RABEP2, XYLB, SALL4, ATXN1L, TPRG1, MCOLN3, RAB25, GCHFR, ABCA2, CPT1A, UBE4B, GTSF1L, TRIM24, ATPSCKMT, SLC12A3, TUBGCP6, RDH10, STIM1, TLCD2, ZNF799, NTMT1, UIMC1, CHN1, PPM1J, STK40, NELL2, TTC6, MICALL2, SLMAP, CCDC57, FKBPL, FOXP1, UFC1, CENPA, RPS23, GIT2, CNTNAP3, USP18, SPTBN4, CMC2, YAP1, C3orf18, IFT43, CITED1, CBFA2T2, CRISP3, PDCL, HBQ1, PLAGL1, RPF2, GXYLT2, TASOR, IDH3A, ST6GALNAC4, H4C3, PTH2R, ENGASE, TIPRL, ZNF879, CCND3, STX7, ARFGEF2, ATXN3, ZNF236, LYSMD4, CHAF1B, PHLPP1, ISCA1, EXOC4, FAM177A1, LRRC41, FBXL5, APPL2, ZSWIM7, SATB1, RWDD2B, FAM120B, CDKN2C, HIP1, EIF2AK1, KCNJ2, ABL1, ALDH3A2, YTHDC2, TRABD2A, SSU72, NUP210, ITPR2, GSG1L2, BANP, LARP4, TNRC18, CCDC7, KLC3, DYNLRB1, TTC28, CCM2L, TSPAN1, TFDP2, EPRS1, PRPSAP1, CCNG1, CCDC192, SYT9, JRK, EPHB4, TMEM238, GNPNAT1, C19orf25, CYP1A1, BPGM, AMBP, NOP2, ATP13A1, MDFIC, STRN3, SFMBT2, TRADD, ASF1B, DSP, TVP23B, HELLS, SEMA6A, KCNK6, EIF5B, SULT4A1, IDO2, CCNDBP1, PKD1L2, RASA4B, ENTREP2, PPP1R3B, CATSPERZ, TRIM13, RTN1, GFI1, PLEKHB2, GCNT2, RDH12, UNC45A, RGL2, CD276, ARHGAP15, COX6B1, PRELID3A, RSL1D1, GSTA4, SLC25A36, WDR33, HNRNPH3, AFAP1, REX1BD, ARHGEF2, HIC1, CPAP, KSR1, AZIN1, PRRC2A, LIMCH1, C7orf57, OTULINL, SDHAF4, PRTN3, E4F1, NHSL3, RFC4, TEAD2, UQCC2, IFT38, REST, LOX, BTBD8, PYM1, SNX8, LIPG, ITSN1, DTX2, MAPK9, AGPAT5, EFCAB11, UBE2Q2, TNK2, ARPC1B, POLR1B, PYDC1, ATE1, ALKAL1, SLC66A3, XIAP, MATK, TBC1D8, ATP5MF, TIMM22, NMI, FASTKD5, CYTH1, MAPK15, CHRNA2, HEPHL1, EXOC3, P2RY2, DOC2A, NGFR, TRIAP1, TMCC2, CFTR, ATIC, CLEC7A, TLK1, GTPBP2, IFI35, PTPA, DIAPH1, RPH3AL, NRCAM, ZNF677, GZF1, UPF3B, TGFBR1, FA2H, MLEC, SLC16A7, WWP1, ZFAND2B, TPD52L2, GTF3C2, EIF2AK4, SV2A, FAM120A, TRIM52, STAU1, SFPQ, COG3, ASXL1, TPK1, CDH1, PEX11G, MTX2, GCOM1, RPRML, COG1, CACNA1D, AIG1, CCT3, CCDC106, PPIP5K2, PLCD3, CACYBP, FUBP1, TFR2, SERPINB6, ALOX5, TFAP2A, SPIRE2, PAX6, SCARB1, PIGO, NACA, ELL, CFP, POP1, SLC17A7, SELENOW, GAL, POLN, NDUFAF1, KANSL3, RPS18, CDK2AP1, SH3GL1, EOMES, TSPAN14, TJP3, KIAA0319L, PCNA, NUMA1, SMG8, CRHR1, MIER2, UBAP2, BAZ2B, ATP8B3, TBX1, CDK11A, USP4, TTYH3, NEDD1, HES2, RNGTT, SHC2, TBCD, BMP6, ZSCAN32, EML3, DNAJC6, ACSF2, GON7, QSOX1, CERK, LLGL2, PIM2, LIMD2, LRCH3, ZNF562, NCCRP1, NDRG2, ANK3, PSMB2, VPS4A, BRAT1, DLGAP4, P2RY1, HTATSF1, KIF11, ACOT9, DIXDC1, SLC36A4, MZT2A, GGT7, PUS7, ZNF274, ETV6, LTA4H, CYP20A1, CAMKMT, GANAB, ZNF93, CNDP2, SMLR1, NARS2, ZCCHC3, E2F1, PPIL4, CKAP5, TCF7, SPG21, ZNF613, DBX2, WDR70, TMEM184A, NIM1K, BLVRB, ZNF304, RPS15, LEPR, VAPA, TES, PEBP4, PFKFB3, CLK1, GTF2B, SORBS2, SIL1, ZNF695, NAAA, GEMIN4, FBXL14, TRA2A, SAMM50, IRS4, BBS5, JPT2, OR2A12, UNC119, DAB2, PRKG1, PLXNA3, RNF7, FRRS1, MAFK, PLK4, TM4SF1, BTBD7, AHCTF1, POM121, ZNF862, AP1M1, CPSF6, GAS7, PLEKHG4, LRRC71, PSAP, PRAME, RPLP1, MEF2C, CAND2, ZKSCAN5, FKBP4, RPL9, SMCO3, BCL6B, DGCR6, SUSD6, NDST3, ADGRA3, EFR3B, HINT1, SLC25A16, ABCC3, PCLO, STEAP4, CHPT1, MMP11, SMYD3, MARCHF2, COA7, ERCC5, TTC39B, PREP, AK9, PRR18, TUB, RNF24, KANSL2, ERCC2, ZFAND1, MOSPD3, LPAR6, MMP15, WDHD1, EPAS1, LDLRAD3, EIF3CL, RGS5, BAZ1B, ACVR1C, STX12, PASK, SHLD1, EIF1, MNT, ARLN, EZH2, PDCD2L, GPR176, POMT2, FOXL3, GTF2IRD2B, DSC3, VSIR, MIP, TBXAS1, PLOD2, USH1C, WDR55, NDUFAB1, ARHGEF6, PKN3, HDAC4, F11R, ESRRA, ELANE, JAG1, ZCCHC7, BOD1, PLA2G4D, FIGNL2, YJU2, ARL17B, FAM89A, ZBTB22, ZNF726, MEX3B, ESPN, HOXD10, CDR2L, DGKH, GNMT, SFRP2, PLS1, SCAF11, ADPRS, WRN, SNRPC, DEXI, DIPK1A, HNRNPF, CIRBP, ZNF217, CHST2, FBXL16, PROX2, EBF4, LYPD3, SPOCK1, PSMD4, INCENP, ZDHHC16, PPEF1, PRKCG, LCP1, ALKBH2, EGR3, SULT1C4, CXCR5, FERMT2, VPS9D1, JAGN1, CCZ1B, ZDHHC24, CHCHD1, LRRC36, MXD1, MAP4K5, TBC1D31, AOPEP, FOXJ3, SPICE1, PARP4, PLLP, SALL3, THOC7, ZFP90, DISP1, PHC2, LHFPL5, PML, P4HA2, A4GALT, TERF2, ZNF841, HOXD13, TPBG, METTL16, SASH1, JOSD2, RASD1, TATDN1, ZNF560, LONRF3, EIF1AY, GSG1L, CRYBG1, XKR6, PAH, CCNI, LARS2, COX6B2, ANO8, DACH2, HAT1, C2CD4A, AGAP1, YJU2B, IQGAP1, RAPGEF4, DAGLB, NECTIN2, FRAT2, TMCC3, PNPLA8, ADAMTS7, KCNMA1, BCAP29, APBB1IP, MED30, COPS4, ELOVL5, C18orf63, HYAL2, ACTA2, FAM168B, LRP5, SLC29A2, CLK2, STARD13, ALG6, ESRRB, TNIK, AVPR1A, ECPAS, SUCLA2, LOC124903372, CERS4, CAPRIN1, TRERF1, MACROD1, CD58, CHD1L, GDE1, RALGPS1, H2AC21, ADRA2A, MRPL2, SYNE3, PXN, ZNF556, PPP2R3A, SERPINB1, NFASC, LSM5, RPP30, NBEA, CC2D1B, SLC7A7, TEFM, ZNF500, ALG8, EPHA3, BCO1, CRH, CMTM3, PRKAG2, TRIM69, ELOF1, UNKL, NRG4, KIF26B, TBX6, SLC22A5, RXRA, EPHA4, SNX6, SOX7, SMIM13, ABHD3, SLC7A2, METTL21A, SCGB2A1, TTLL7, KLHL27, IFI6, FBXL2, MED12L, NCLN, AMOT, PBRM1, SCLY, CTHRC1, SCARB2, PAWR, PLEKHG7, COQ3, DSE, CATSPERG, SRP72, TRIM68, AKR1B10, FOLH1, HBS1L, UBE2L3, CPEB1, B9D2, CACNA1B, ADAM10, CFAP276, RHBDF1, USF3, PGAP6, SLC25A15, PTBP2, TPCN1, ACADM, EVI5L, RUSC2, TTLL9, FXR2, ZNF600, TMEM229A, TSPAN2, FHIP2B, SYPL2, TACR1, COMMD8, PRMT5, CAVIN1, TM6SF1, ZNF700, FBXW5, PCNX2, CDHR2, NDUFA6, YIF1B, GABARAPL2, PLEK2, CNGA1, NEIL2, LPP, GRB10, RPL6, ADH5, SPEF2, BTD, FNDC5, DCAKD, CIAO2A, CNTNAP2, EEF2, ATPAF2, HMCN1, NDC1, PTK7, ZNF169, MAPRE2, FAM167A, UEVLD, SMAGP, PLSCR2, CENPW, ASH2L, TMEM177, DNAJC22, CAMK2A, SMARCA2, GGTA1, MYH3, MMP10, CELSR3, BLTP3B, UBE3D, TRIM59, NAA25, INTS8, CNIH2, PHLPP2, SNX14, SEL1L3, DCTN6, PROSER2, MPC2, SDSL, USH1G, HUS1, MACC1, NFIA, NIPSNAP1, ARF4, RIN2, LMLN, SERPINB11, C5, ARHGAP17, NAA16, UQCC1, CCNO, CHD2, KIF6, RGS3, SQOR, PRMT2, RUNX1T1, LFNG, PAFAH1B1, HADHA, TNFRSF13C, PRIM1, EPB41L4A, ALB, AP3D1, ERG28, GSN, CALCOCO1, IQSEC1, NEDD4L, SOAT1, MTFR1, FAM107B, LINGO1, FBLN1, C9orf72, RBBP8, AP1S1, DERL1, ARFGEF1, FUT8, COPB2, CASTOR1, CIB1, DMGDH, SIN3A, FGF19, DEGS2, TADA1, CNNM4, LGALS9C, TENM4, COX5A, RIOX2, DCLRE1A, FIGN, MANBA, HPD, MB21D2, YEATS4, PRSS22, USP34, SPINDOC, TIPIN, CDC42SE1, SETD1A, CYP26B1, ZMIZ2, TNFRSF10A, CLSTN2, JAM3, MCCC1, IGF1R, DNAJB12, RSBN1, MORC3, FBXO43, EGF, PIK3R2, ENPP1, SNX16, PARP12, ARHGAP40, ZNF717, NUDT5, PDK1, NAT1, RFFL, FOXC1, MTFP1, TCF4, ZNF445, SLC38A7, CRP, DAOA, GGA2, RHOV, NT5C2, AKR1B15, CD47, XBP1, YME1L1, MCM6, MGST2, SLC25A22, ATG7, ZNF362, USP33, ADAM12, ADSL, ZC3H12C, TBCEL, HMX3, DLG4, SPAM1, MAML2, METAP2, SOX17, DDRGK1, SLC25A39, SHISA8, C11orf65, CCN5, OTOR, FMNL1, PLEKHA5, PRPSAP2, LARGE1, ADD3, SLC30A5, DIP2B, ADRM1, STXBP2, ZZZ3, PWP2, MYOCD, EYA3, TRPV3, USE1, VWA3B, PELP1, NRIP3, LSP1, IDH2, MARK2, PBX4, KCNH8, PMM1, ZDHHC21, GPSM2, MTARC1, DNAAF3, CD55, EHD1, DCK, MUC20, ZC3H12A, SEMA3C, SEC63, PRKG2, TMEM41A, UBE2O, SLC44A2, LETM2, B3GNT2, ZNF669, IKBIP, FUT1, GADD45GIP1, CFDP1, VWA2, M6PR
Column: cb500018s_si_002.xls-Supplemental_Table_3-ENSG00000230092
Caption: cb500018s_si_002.xls

Genes (49): ADRA2A, ALDH1A2, BMAL2, ARHGEF2, ADAM9, BMP7, ARNT, AMOT, ACOT9, ACVR1C, AHCYL1, AKNA, CBX4, ADRA1A, ASH2L, BAZ1B, AFAP1, CBFA2T2, CTHRC1, ANAPC1, ASXL1, ARF4, ADRM1, BRSK2, CDKN2A, APP, ADAM10, AMBP, ACACA, AP1S1, ABCD4, AEBP2, AP3D1, BRD4, ANKLE2, CBX1, B9D2, AK5, ALDH9A1, ADD2, BCL6B, ADH5, ARID3B, ADAM12, ANK3, ADSL, USH1C, CHAF1B, ALKBH2
Column: cb500018s_si_002.xls-Supplemental_Table_4-biological_process
Caption: cb500018s_si_002.xls

Genes (54): ADAM10, ARFGEF1, ASCC2, ASXL1, BRAF, ANKLE2, ALDH9A1, ALDH1A2, AHCYL1, CRYM, CBX1, ALDH3A2, CITED1, AP3D1, CBX4, DIP2B, AEBP2, CYP26B1, ADAMTS17, USH1G, AMBP, ATF1, ADAM12, APP, BTG3, ARNT, ACADM, BOD1, ARHGEF2, AKNA, ATG7, AK9, ADRA1A, AGPAT5, ALB, ATF7IP, ACVR1C, BMAL2, BMP7, APLP1, ADH5, AGAP1, CAMK2A, AMOT, ANK3, ADRM1, ADSL, ARID1B, ASH2L, ADAM9, ADRA2A, BOC, CAPRIN1, ABL1
Column: cb500018s_si_002.xls-Supplemental_Table_4-Unnamed_6
Caption: cb500018s_si_002.xls

Genes (52): APC2, ACACA, ADD2, ARID3B, ASCC2, ARID1B, CBFA2T2, EGR2, ARHGEF6, ARHGEF2, CDKN2A, DICER1, ALG13, ASF1B, ATG4C, APP, ADRM1, E2F1, CBX4, CAMKV, AHCYL1, CABLES1, AGAP1, AEBP2, ATF1, ALDH9A1, CD34, AK5, AKNA, ANKS6, ADRA1A, ADAM9, ATP5IF1, ADAMTS6, ADSL, ATIC, ALDH1A2, AMBP, BMAL2, DIP2C, ARFGEF1, AMOT, ASH2L, ALKBH2, ADAM10, CAPRIN1, ATF7IP, ASXL1, BAZ1B, ANKLE2, ADRA2A, BRSK2
Column: cb500018s_si_002.xls-Supplemental_Table_4-Unnamed_7
Caption: cb500018s_si_002.xls

Genes (55): ERCC6, ACADM, BCAP29, COQ8A, ADAMTS17, ADRA2A, ATG7, AHCYL1, DLL4, ALDH1A2, AMOT, AVPR1A, APP, ALG13, E4F1, AMBP, CBX1, ADSL, ASCC2, AEBP2, BMP7, ATF7IP, ARID1B, AKNA, ACSF2, CDC42, ARFGEF2, CDKN2A, ASH2L, ALG6, ALDH9A1, APLP1, ADH5, CATSPERZ, ANK3, APC2, APCDD1, CCND3, BCL6B, BANP, AK5, CD276, DOT1L, CITED1, ARNT, BAZ1B, ADAMTS7, ADAM9, ARFGEF1, ARID3B, ASF1B, AFAP1, CBFA2T2, ANKS6, ATF1
Column: cb500018s_si_002.xls-Supplemental_Table_4-Unnamed_8
Caption: cb500018s_si_002.xls

Genes (61): CAMK2A, ADRA1A, ATG7, ASH2L, BMP6, BMAL2, BAZ1B, BCL6B, ADSL, APLP1, ARID1B, CCNF, BBS5, CCNDBP1, CIRBP, AHCYL1, HDAC1, EOMES, ANAPC1, ALB, AKNA, ARNT, ALDH1A2, ADRA2A, AGAP1, ATF7IP, ESR1, BRAF, BMP7, ALG6, AMOT, ARFGEF1, ANKH, CDKN2A, ASF1B, AK5, ADD2, CDK11A, CRYM, AVPR1A, APCDD1, ALG8, CBX1, AHCTF1, ATP6V0A1, ARID3B, E2F1, CBX4, AK9, ACOXL, ACTA2, ADRM1, ALKBH2, ARHGEF2, BATF3, APP, ADAMTS6, PHAF1, AEBP2, BAG3, ASXL1
Column: cb500018s_si_002.xls-Supplemental_Table_4-Unnamed_9
Caption: cb500018s_si_002.xls

Genes (52): CHN1, APP, ADAMTS7, AMOT, BMP7, APCDD1, ACSF2, CAMKV, AEBP2, ANAPC1, BMAL2, BLNK, ATAD2, CCNF, ACVR1C, ATP6V0B, ASH2L, CD276, ADSL, ATG7, ADD3, ALDH9A1, ALDH1A2, AGPAT5, AHCYL1, CAPRIN1, CLTC, ARFGEF1, ASCC2, ALG8, AK5, EYA3, CDK19, BAZ1B, AKNA, EBF4, BRD4, ARID1B, HDAC4, CITED1, CIRBP, CCNG1, ASXL1, ATP8B3, AK9, ANKLE2, CBX4, DAB2, ARNT, ANK3, BMP6, ESRRB
Column: cb500018s_si_002.xls-Supplemental_Table_4-Unnamed_10
Caption: cb500018s_si_002.xls

Genes (59): ANK3, COG3, ADH5, CD276, ASF1B, CD2AP, ARID3B, ANAPC1, BRD4, ATIC, AKNA, AK9, AP3D1, ASH2L, CITED1, ALOX5, ALDH9A1, ALG13, ATE1, CALCOCO1, AGAP1, BMAL2, BRSK2, ATAD2, HDAC9, ARNT, ASXL1, FOXL2, ANKLE2, CRYM, CCNG1, ARFGEF1, CBFA2T2, CCND3, ATF1, ACTA2, ARHGEF2, ARFGEF2, CD34, ALB, ALKBH2, APC2, BMP6, ASCC2, ATF7IP, CAPRIN1, APLP1, ARHGAP15, ALDH3A2, AK5, BRAF, CDKL1, DICER1, AGPAT5, EGR2, AMBP, BAD, EZH2, BMP7
Column: cb500018s_si_002.xls-Supplemental_Table_4-Unnamed_11
Caption: cb500018s_si_002.xls

Genes (65): FUZ, ID4, ARHGEF2, BMAL2, ATF7IP, ALG6, CBX1, ANAPC1, FOXC1, ATIC, AK5, ANK3, DLL4, CALCOCO1, ACVR1C, ATXN1L, ASH2L, BMP7, CRYM, ATAD2, ASXL1, CCNO, ADRA2A, ATG7, AHCYL1, ATP5IF1, APP, CDK11A, ARNT, AKNA, APLP1, BLNK, ARFGEF2, ALDH9A1, AMOT, CDKN2A, ARID1B, AK9, ALDH1A2, ALKBH2, CERK, APC2, ASCC2, APCDD1, COPB2, DAB2, CD34, AMBP, CACYBP, EOMES, ANKLE2, CBFA2T2, ARHGAP15, CCNF, CDK2AP1, ADPRS, BRD4, BRSK2, CDH1, C5, CNR1, CAND2, APBB1IP, CLK1, ASF1B
Column: cb500018s_si_002.xls-Supplemental_Table_4-Unnamed_12
Caption: cb500018s_si_002.xls

Genes (64): ALG13, ANK3, ATF1, DAB2, CNTN4, ALG8, ANKLE2, FOXP1, ATXN3, APLP1, AMBP, CCNG1, CCNYL1, AKR1B10, CHMP6, ANAPC1, ALKBH2, CDK19, BOC, CAND2, ARF4, CBX1, APP, ADH5, ARHGEF6, ARID3B, CDC42, AMOT, BMP6, CACYBP, CDKN2A, ASH2L, AEBP2, ATXN1L, KCNIP3, ARHGAP17, BRAF, AK9, EPAS1, GAS1, ASF1B, CALCOCO1, ATAD2, DUSP22, APC2, CBFA2T2, CBX4, CAMK2A, ATF7IP, ASXL1, BMAL2, CLK2, ARHGAP15, APPL1, APCDD1, ATIC, AKNA, DERL1, CIRBP, B3GALNT2, CLK1, DICER1, BRD4, AP3D1
Column: cb500018s_si_002.xls-Supplemental_Table_4-Unnamed_13
Caption: cb500018s_si_002.xls

Genes (63): CD276, CDK2AP1, CBX4, CDKN2A, AP1B1, CACYBP, ANK3, ALDH1A2, ATIC, AMOT, DMPK, ATF7IP, CITED1, GDF5, ARID1B, APP, AMBP, ALDH9A1, CAND2, APCDD1, CDH1, CLEC7A, CBFA2T2, APBB1IP, ATP5IF1, CDKL1, ALG6, CBX1, DNAJC19, BANP, CD34, ASCC2, ATXN3, CDC42, CALCOCO1, DAB2, APLP1, CFC1, ATF1, ATAD3B, BRSK2, ATXN1L, ARHGEF2, ARNT, ASXL1, ALOX5, FOXP2, AVPR1A, CLK2, ERCC3, ARFGEF1, E2F1, ARHGAP17, MNT, ALB, ATAD2, ASH2L, CDKN2C, DICER1, AGAP1, ARF4, BMP7, DLL4
Column: cb500018s_si_002.xls-Supplemental_Table_4-Unnamed_14
Caption: cb500018s_si_002.xls

Genes (59): CD276, ARID3B, ARFGEF1, ASH2L, APLP1, ALG8, BATF3, CDT1, CDH1, ESR1, AP1M1, ASXL1, DUSP22, ATP2B4, CITED1, CLK2, CBFA2T2, DCAKD, CD34, CAND2, BANP, CIRBP, AHCYL1, CDKL1, BAZ1B, ATXN3, GLI3, ARHGEF2, ATF7IP, ATP13A1, DICER1, ANK3, ATF1, ARNT, CDC42, GFI1, ATG7, CATSPERZ, DLL4, ATAD2, ANKH, EIF2AK1, DUSP16, ATIC, CLTC, ALKBH2, BMAL2, BAD, BRAF, MXD1, ARID1B, ALB, ASF1B, ARHGEF6, CALCOCO1, ARHGAP15, E4F1, CDKN2A, APP
Column: cb500018s_si_002.xls-Supplemental_Table_4-Unnamed_15
Caption: cb500018s_si_002.xls

Genes (62): ESRRB, EOMES, APBB1IP, APP, EGF, EIF2AK4, ATE1, ARHGEF2, ARHGAP15, BANP, CDKN2A, CNTNAP2, E2F1, ATF7IP, ARID3B, ARNT, ATP5MF, ATP2B4, ASH2L, CITED1, CERK, CDKL1, AMOT, HELLS, BATF3, ASCC2, APCDD1, ATAD3B, GLI3, ATG7, ARFGEF1, AVPR1A, CDC42, ATF1, DUSP22, DIXDC1, ATIC, CAMLG, CLK1, AP1S1, ASXL1, CRYM, CNTN4, AK5, ATAD2, ATXN1L, CENPA, ARHGEF6, ALKBH2, BMP6, AMBP, DCK, BRAF, ARF4, ARID1B, CD34, CACYBP, CBFA2T2, MXI1, CDKN2C, CAND2, BAZ1B
Column: cb500018s_si_002.xls-Supplemental_Table_4-Unnamed_16
Caption: cb500018s_si_002.xls

Genes (63): EGR2, ARHGAP15, ARHGEF6, COL2A1, ARHGEF2, AP3D1, BRSK2, BANP, CITED1, FLNA, CDH1, APLP1, CRYM, BRAF, EPHA3, CENPM, CLK2, CD276, ASXL1, BAZ2B, DGKH, COPB2, COPS5, CD34, CFTR, E2F1, CBFA2T2, ATF1, ARNT, BMAL2, ATP5MF, ATG7, AK9, APC2, ANAPC1, DAB2, CDKN2C, CDT1, CHPT1, BAD, HINFP, DLL4, EZH2, CATSPERB, E4F1, ASF1B, BAZ1B, ARID1B, ARF4, ATP13A1, CDC42, ATXN3, BMP7, ALOX5, ATXN1L, NCOR2, ATP8B2, APPL1, BATF3, ATE1, ATP2B4, HDAC1, ATF7IP
Column: cb500018s_si_002.xls-Supplemental_Table_4-Unnamed_17
Caption: cb500018s_si_002.xls

Genes (63): AVPR1A, ATP8B2, ASAP2, APLP1, COQ8A, ARID1B, CBFA2T2, BAZ1B, ATP2B4, ATAD2, CSGALNACT1, HMGN4, FOXC1, BRF2, BRSK2, ARHGEF6, CLK1, BAD, CDC42, ATXN1L, CITED1, FGFR3, E4F1, ALDH1A2, CPT1A, CIRBP, HMX3, ANK3, CD276, ATIC, APP, CACYBP, CFC1, NPAT, CKAP5, APPL2, ATF7IP, BATF3, BMAL2, COPS5, EOMES, BMP6, ATXN3, APCDD1, CPAP, DLG4, DAB2, ASXL1, ARID3B, ARPC1B, BANP, BAZ2B, ATP8B3, ATP5MF, CDKN2A, DMPK, EPHA4, EHD1, ASH2L, DICER1, ALDH9A1, EIF2AK1, CRK
Column: cb500018s_si_002.xls-Supplemental_Table_4-Unnamed_18
Caption: cb500018s_si_002.xls

Genes (61): EIF2AK1, ATXN3, DLL4, BAZ2B, ARF4, HOXD10, EPHA5, BMP7, AVPR1A, FOXL2, DMPK, ALDH9A1, CD34, PAWR, CRP, BMP6, CTHRC1, ASCC2, APLP1, ATP8B2, CHN1, CLTC, BRWD1, ASXL1, CAMK2A, APP, CNN2, ATP5IF1, B3GALNT2, CDC42, ARID3B, ARID1B, FOXJ3, DICER1, CITED1, BAZ1B, COPS5, DAB2, CENPA, ATF7IP, ATF1, BAD, EIF2AK4, ATXN1L, EOMES, CDKN2C, C5, BANP, ATG7, EXOC4, CDH1, ARNT, ATP2B4, CLK2, HOXA6, ATP8B3, ANKLE2, BATF3, ASH2L, ESR1, BRF2
Column: cb500018s_si_002.xls-Supplemental_Table_4-Unnamed_19
Caption: cb500018s_si_002.xls

Genes (62): DCAKD, ATXN3, AMBP, ARID3B, CYP26B1, ATF7IP, BMAL2, ATG7, HOXD10, ASXL1, EIF3E, DLG4, CDKN2A, EGF, CALCOCO1, BAZ1B, BANP, BRAF, CAMKV, EPHA7, APP, COPS5, ASF1B, ATP8B3, FOXL2, BAZ2B, CIRBP, DNAJC6, CRADD, HOXD13, POFUT3, DICER1, ARFGEF1, DLL4, ARID1B, AVPR1A, CRYM, ATAD2, BRWD1, ARFGEF2, DUSP22, BMP7, ARNT, CITED1, ARHGEF2, BAD, CDH1, EZH2, ATP5MF, APLP1, CDC42, EPHA3, CNTN4, PBXIP1, ATP5IF1, CLK2, ATP6V0A1, BRF2, COMT, FOXP1, EIF2AK4, CACNA1D
Column: cb500018s_si_002.xls-Supplemental_Table_4-Unnamed_20
Caption: cb500018s_si_002.xls

Genes (73): ATP5IF1, CNTNAP2, ARNT, CRHR1, ATF1, DUSP16, PCLAF, CYP1A1, EIF3E, BANP, CRP, RBBP8, ATP6V0B, E2F1, FOXP1, CAND2, ASAP2, ARF4, COPS5, FOXP2, BRF2, BRD4, ASH2L, ATXN1L, ARFGEF2, CACNG7, CALCOCO1, DCLRE1A, ASCC2, BAD, BAZ1B, ARID1B, CDH1, ENPP1, BRWD1, BAG2, CTSC, APPL1, FGFR3, EIF2AK1, AVPR1A, DCK, BMP7, APP, CCND3, EPHA4, BATF3, CLTC, ELMO1, CIRBP, DAB2, DLG4, BAZ2B, CNR1, ATF7IP, ATE1, BAG3, GGA1, CITED1, BMAL2, AZIN1, B9D2, CDKN2A, EPHA3, EPHB4, BMP6, B3GALNT2, HOXD13, ARID3B, ARHGAP15, BRAF, ATAD3B, BRSK2
Column: cb500018s_si_002.xls-Supplemental_Table_4-Unnamed_21
Caption: cb500018s_si_002.xls

Genes (69): CAMK2A, ATF7IP, EPHA4, CIRBP, EOMES, CASZ1, GFI1, ARFGEF1, AVPR1A, CLK2, ATIC, BMAL2, EZH2, LEF1, CAND2, CDK11A, CDKN2C, BRWD1, EIF2AK4, COL2A1, DUSP22, CACNA1B, ATAD2, DGCR6, BCL6B, ASF1B, E2F1, GGA2, BAZ2B, COMT, BAD, CRK, FA2H, RELB, FOXL2, ASXL1, FOXP2, E4F1, DCK, ATG7, ARNT, DAB2, ERBB4, ATXN3, ATP8B3, ARHGAP17, BRAF, CNN2, DGKH, BRF2, ASH2L, CRYM, DICER1, ASAP2, CALCOCO1, BMP6, ATG4C, BATF3, BAZ1B, BAG3, ELANE, CRHR1, C5, BRD4, APPL2, CITED1, BMP7, ASCC2, EGF
Column: cb500018s_si_002.xls-Supplemental_Table_4-Unnamed_22
Caption: cb500018s_si_002.xls

Genes (66): EPHA4, ASXL1, CALCOCO1, HSPA4, AZIN1, BRAF, CASZ1, ATG7, EIF2AK1, ATXN1L, ENPP1, CAND2, ASCC2, SIN3A, E2F1, BMAL2, FOXP1, AVPR1A, MEF2C, COPS5, EPHA5, DUSP22, BRWD1, COL9A3, C5, CD34, ASH2L, FGFR3, BAZ1B, EGF, CDK19, LRP5, DCK, EPRS1, EGR2, ATAD2, BMP6, ARHGAP15, CNR1, DICER1, DMPK, CAMK2A, CACNG7, ASAP2, CBX4, CRYM, GLI3, ASF1B, FOXQ1, ATP13A1, FLNA, ARHGEF2, ATAD3B, ARF4, ATP2B4, BMP7, DAB2, ERCC2, BCL6B, CITED1, BAG3, DST, BRSK2, BAZ2B, CACYBP, BRD4
Column: cb500018s_si_002.xls-Supplemental_Table_4-Unnamed_23
Caption: cb500018s_si_002.xls

Genes (68): CASZ1, BRSK2, ARHGEF2, EPHB4, E4F1, DLG4, GULP1, DICER1, COPS5, FOXP2, CD47, ATP13A1, BMP6, EIF2AK1, BRAF, CDKN2A, CBX4, E2F1, MBNL1, BAD, GZF1, INPP5K, EGR2, CACYBP, CYP26B1, EZH2, BRD4, BBS5, ASCC2, DYNLRB1, MIER2, ARHGEF6, CDKL1, ATF1, ATP5MF, CRH, COL2A1, ASF1B, BCL6B, ERCC3, TBL1XR1, CDC42, AVPR1A, BRF2, CACNA1B, BMP7, ATG7, BANP, ASXL1, BAZ2B, ARFGEF2, CAMKV, BPGM, EOMES, ATF7IP, EIF2AK4, ASH2L, EFNA5, ATP2B4, CALCOCO1, ATXN3, CAND2, COMT, DST, DAB2, FKBP4, EPHA7, GNPTAB
Column: cb500018s_si_002.xls-Supplemental_Table_4-Unnamed_24
Caption: cb500018s_si_002.xls

Genes (71): FGFR3, BCL6B, HSPA4, CALCOCO1, TCF4, EIF2AK4, ASF1B, BAZ1B, EPAS1, ATP8B2, ATF1, BMP7, CCT3, BRF2, ATXN1L, HAT1, ARHGEF6, CAMK2A, DLG4, ATP2B4, BAD, BANP, C5, EPHB4, CDC42, EBF4, CDKN2A, CXCR5, EGF, BRSK2, GFI1, ASXL1, BCO1, EIF2AK1, ERBB4, ATIC, CAND2, CRHR1, FASTKD5, BRWD1, EZH2, ATF7IP, EIF3E, ARID1B, BATF3, ATAD2, DAB2, DLL4, GTF2B, EPRS1, BRD4, MITF, IPO11, MEF2C, E2F1, EDC3, ATG7, BTD, CASZ1, ELL, ASH2L, CRYM, ARHGAP15, BRAF, DICER1, BMP6, ATP13A1, E4F1, CHAF1B, B3GALNT2, CBX4
Column: cb500018s_si_002.xls-Supplemental_Table_4-Unnamed_25
Caption: cb500018s_si_002.xls

Genes (66): E2F1, BMP7, ATP8B3, CACNA1D, ARHGAP17, ERBB4, ATP5IF1, CBFA2T2, ATF1, DLG4, BAZ2B, DSP, EPHA3, CDH1, CASZ1, EGF, ASH2L, BRF2, ASXL1, DICER1, FBXO43, CCT4, CHD5, HDAC1, CBX4, ERCC2, ATAD2, ATP8B2, EIF2AK4, FGFR3, BRWD1, ATIC, BTG3, ARPC1B, CHAF1B, MYO6, TFAP2A, ATP6V0A1, ARID1B, GLI3, EOMES, CDK2AP1, CALCOCO1, FOXL2, CAND2, ATXN3, CAMK2A, DAB2, HSPA8, CERK, ATF7IP, BRD4, EIF2AK1, ELANE, BAZ1B, CAMKV, BTBD1, CHN1, C5, ATP2B4, EZH2, KPNA5, DLL4, CACYBP, CYP1A1, MNT
Column: cb500018s_si_002.xls-Supplemental_Table_4-Unnamed_26
Caption: cb500018s_si_002.xls

Genes (73): EGF, HDAC4, ATIC, EPHA4, PAX6, DICER1, EIF3E, BAZ2B, BPGM, BRWD1, HYAL2, ERG28, AZIN1, HDAC1, CBX4, ATP8B2, C5, ERCC6, ASF1B, CABLES1, DLG4, CHD5, FOXP1, EPAS1, ATF7IP, TGIF1, E2F1, CDKN2A, BAZ1B, BRSK2, NCOA6, EPHA5, CBFA2T2, ATP8B3, CALCOCO1, BRAF, FLT3, ERCC2, ATAD2, HELLS, FGFR3, CAMK2A, CDK2AP1, ATP5MF, EGR2, ATP6V0B, BRF2, EIF2AK4, LETM1, ARID3B, GZF1, BCL6B, MAPK1, CCT3, CAND2, CIB1, DAZAP1, BAG2, CCND3, ARHGEF2, ASXL1, ATXN1L, CCNO, CHPT1, CITED1, DUSP16, ENPP1, ATP2B4, CACNG7, BMP6, BRD4, CDK11A, CACNA1D
Column: cb500018s_si_002.xls-Supplemental_Table_4-Unnamed_27
Caption: cb500018s_si_002.xls

Genes (78): CHST2, CCNO, AVPR1A, CAND2, NCOR2, CABLES1, HAT1, CCNF, ATG7, ELANE, CDT1, GTF2H1, ARNT, ELL, ASH2L, BCL6B, C2orf81, BAG3, MTX2, HDAC4, ATP5IF1, CCND3, CDKN2A, ATP2B4, ATP8B2, CALCOCO1, FOXL2, ERCC6, PALS1, BTG3, DLL4, HDAC9, ARHGEF6, BMP6, CACNG7, LETM1, BMP7, CDC42, CASZ1, BAZ1B, PBX1, CD276, BRF2, COPS5, EGF, ENPP1, BRWD1, ATIC, ERBB4, FGD4, CITED1, CAMK2A, CDK19, EOMES, BRAF, EGR2, EPHA7, CACNA1D, CIB1, CCT4, INCENP, BLVRB, EPHA5, CACYBP, ATAD2, DICER1, DLG4, E2F1, TLE1, ATP8B3, ERCC3, BTBD1, ATXN3, FOXP2, ATXN1L, ATF1, DISP1, DUSP22
Column: cb500018s_si_002.xls-Supplemental_Table_4-Unnamed_28
Caption: cb500018s_si_002.xls

Genes (81): CCNG1, CACNA1B, CDC42, EPHB4, PALS1, EPHA4, BRWD1, HDAC1, HELLS, EPAS1, GFI1, ATP5MF, EZH2, ASXL1, CBFA2T2, CHAF1B, DUSP16, CDK11A, CAMK2A, FGD4, CLEC7A, HES2, ATF7IP, EGF, EPRS1, ERCC2, DIXDC1, CAPRIN1, FOXP1, ATP2B4, CASZ1, KATNA1, ERBB4, CLTC, CACNG7, NKAP, BAD, BAZ2B, DSP, BRAF, ATP8B3, BMP6, ELL, EPHA7, ESR1, GUCY2D, TLE4, ARNT, DACH2, C2orf81, BMAL2, ATF1, CHST8, CDT1, MYO6, FGFR3, CAND2, C5, HDAC9, BOC, BANP, E2F1, NAPG, COPS5, PDGFRA, ETNK2, BRSK2, ATXN1L, AZIN1, CD34, BMP7, CD276, EOMES, ENPP1, CDKL1, BAZ1B, CBX4, EGR2, CDK2AP1, ATXN3, CALCOCO1
Column: cb500018s_si_002.xls-Supplemental_Table_4-Unnamed_29
Caption: cb500018s_si_002.xls

Genes (80): BRAF, CCNO, ATIC, BCL6B, CBFA2T2, CALCOCO1, EOMES, AZIN1, NLGN1, C2orf81, DNAJC19, CDK19, ATF7IP, FOXP2, ASH2L, ERBB4, EGF, CBX4, BLNK, EPAS1, CDK2AP1, CHAF1B, CERK, ATP5MF, KIF11, E4F1, FGFR3, CASZ1, BANP, EPHA5, ATF1, ATG7, CDKL1, CCNF, CAMK2A, HES4, CHD5, ASAP2, DIDO1, ERCC3, CCND3, PTK7, CDKN2A, YAP1, EZH2, BATF3, CNIH2, IGF1R, BRD4, NAPB, DUSP22, C5, EGR2, ID4, ELANE, AVPR1A, BMP7, CDC42, GLI3, ATXN3, BAZ1B, EPHB4, CCNQ, CLK1, ESRRA, FLT3, CACYBP, ATP8B2, BRSK2, HES2, ATXN1L, CACNA1D, HDAC4, FASTKD5, DACH2, NAPG, BLVRB, CD34, ERCC5, NR3C1
Column: cb500018s_si_002.xls-Supplemental_Table_4-Unnamed_30
Caption: cb500018s_si_002.xls

Genes (79): DMRTA1, FBXO43, BAZ2B, BAZ1B, HES6, NRCAM, DIDO1, ERCC6, E2F1, RAC1, CBX4, CACYBP, NAPG, CFTR, GTF2H1, HIC1, IRAK2, EGR2, CAPRIN1, ATP8B2, GFI1, ATIC, CNN2, F11R, EPHA7, FGFR3, CDH1, CAND2, BCO1, CDKL1, ERBB4, ELL, CAMK2A, ATG4C, EPAS1, CLK2, CD276, ZNF274, ESRRB, BMP6, GRB10, CDKN2A, EFNA5, EIF2AK1, FLT3, ATF1, ATG7, NUPR1, EPRS1, BANP, CHN1, CBX1, ATP8B3, BRD4, CHST8, ERCC5, CHD5, BRAF, ESR1, B9D2, CCND3, CERK, NCBP3, CDC42, LFNG, JAG1, BRF2, CALCB, ATP5IF1, NLGN1, COPS5, ATXN3, CITED1, CDK2AP1, ATP2B4, FGF19, EOMES, ASCC2, HDAC9
Column: cb500018s_si_002.xls-Supplemental_Table_4-Unnamed_31
Caption: cb500018s_si_002.xls

Paper: PMC4076021 (part 1 of 6)
